Paper: PMC10840812
Gene lists read by software from the paper's tables and supplementary files (Rummagene). Names were converted to human gene symbols, whatever the organism studied; row order is not kept.

Column: ALZ-20-243-s001.xlsx-Supplementary_table_2-Unnamed_1
Genes (1910): AARD, ABCA8, ABCC5, ABCC8, ABHD6, ABITRAM, ABL2, ABLIM3, ABO, ACADS, ACAP2, ACCS, ACE, ACER3, ACOT1, ACOT2, ACOT4, ACOT6, ACP3, ACP6, ACSF3, ACTR10, ACTR3C, ACTR8, ADA2, ADAM15, ADAMTS13, ADAMTS14, ADAMTS18, ADAMTS3, ADAT1, ADCK1, ADCK2, ADCY10, ADHFE1, ADI1, ADORA2B, ADPRH, ADPRM, AEBP1, AEN, AFF3, AFG2B, AGA, AGAP4, AGAP6, AGAP9, AGMAT, AGT, AHI1, AHRR, AHSA1, AIFM2, AK5, AK8, AK9, AKAP11, AKAP13, AKAP3, AKAP8, AKIP1, AKR1C1, AKR1C2, AKR7A2, AKTIP, ALDH16A1, ALDH8A1, ALG12, ALG6, ALG8, ALKBH3, ALKBH5, ALLC, ALOX5, ALS2CL, AMACR, AMH, AMPD3, AMT, AMY2B, AMZ1, ANAPC13, ANAPC4, ANKK1, ANKMY1, ANKRD27, ANKRD30B, ANKRD30BL, ANKRD36B, ANKRD65, ANKRD9, ANKS1A, ANO7, ANXA11, ANXA5, ANXA9, AP1M2, AP3D1, AP3S2, APC2, APCDD1, APIP, APOBEC3G, AQP5, AQP7, AREL1, ARF4, ARHGAP25, ARHGAP28, ARHGAP45, ARHGEF19, ARHGEF39, ARID3C, ARL14EP, ARL16, ARL17A, ARL17B, ARL9, ARMC1, ARMC10, ARMC2, ARMH1, ARSA, ARSB, ARV1, AS3MT, ASAH2, ASAH2B, ASAP3, ASB5, ASB8, ASCC3, ASNSD1, ASPDH, ASRGL1, ASTN1, ATAD3B, ATAD3C, ATG10, ATG14, ATIC, ATOSA, ATP10B, ATP1B1, ATP23, ATP5IF1, ATP5MC1, ATP5MC2, ATP5PO, ATP6V0E2, ATP6V1C2, ATP6V1E2, ATP9B, ATRN, AVPI1, B3GALT6, BAALC, BAAT, BAG6, BAIAP3, BAK1, BARD1, BATF3, BBS10, BBS7, BBS9, BCAS4, BCO2, BCR, BEND6, BHLHA15, BHMT, BICDL2, BID, BIN3, BIRC7, BIVM, BKGD, BLOC1S1, BLOC1S2, BLTP3A, BMPER, BMS1, BNIP1, BOLA2, BOLA3, BORCS7, BORCS8, BPHL, BRD2, BSPRY, BTBD1, BTN2A1, BTN3A2, BTNL3, C12orf60, C15orf40, C17orf100, C17orf107, C17orf114, C17orf67, C18orf32, C19orf44, C19orf53, C1GALT1, C1QTNF3, C1QTNF6, C1QTNF9, C1QTNF9B, C1orf159, C1orf50, C20orf203, C2orf80, C3orf70, C4A, C4orf33, C5orf34, C5orf63, C7orf25, C9orf72, CA12, CA5A, CAB39L, CABCOCO1, CACNA1B, CACNG6, CALHM6, CALR, CAMK2B, CAMLG, CANX, CAPG, CAPN11, CAPN2, CAPN8, CAPN9, CAPRIN2, CARD19, CARD8, CARS2, CASD1, CASP7, CASP8, CASQ1, CAST, CAT, CATSPERZ, CBLN3, CBR1, CBR3, CBS, CCDC110, CCDC127, CCDC137, CCDC154, CCDC157, CCDC158, CCDC167, CCDC169, CCDC171, CCDC174, CCDC181, CCDC190, CCDC25, CCDC32, CCDC40, CCDC57, CCDC66, CCDC71, CCDC74A, CCDC77, CCDC78, CCDC8, CCDC82, CCDC88B, CCNB1IP1, CCNO, CCR6, CCT6B, CCZ1, CCZ1B, CD274, CD4, CD46, CD53, CD59, CD6, CD82, CDA, CDC26, CDC7, CDCA3, CDHR1, CDHR3, CDK3, CDKL2, CDON, CDRT4, CDS2, CEACAM19, CENPK, CENPM, CENPP, CENPQ, CENPV, CENPX, CEP192, CEP89, CERS5, CES1, CFAP119, CFAP206, CFAP263, CFAP410, CFAP43, CFAP61, CFAP74, CFAP97, CGGBP1, CHAD, CHAF1A, CHCHD2, CHCHD5, CHCHD6, CHFR, CHIT1, CHKB, CHLSN, CHMP3, CHPT1, CHRM5, CHRNA4, CHRNA5, CHRNB1, CHRNE, CHST1, CHURC1, CIAO3, CIB1, CIB2, CKAP2, CKS2, CLBA1, CLCNKA, CLDN15, CLDN9, CLEC18A, CLEC1A, CLEC4M, CLIC6, CLPP, CLPSL2, CLTCL1, CLUL1, CLXN, CLYBL, CNDP2, CNGA1, CNKSR1, CNOT6L, CNOT7, CNTLN, COA1, COA5, COA6, COA7, COA8, COL11A2, COL16A1, COL28A1, COL6A1, COLEC11, COMMD2, COPA, COQ5, COQ9, CORO7, COX11, COX16, COX7A1, COX7A2L, CPAP, CPNE1, CPSF1, CPSF2, CPSF4, CPSF7, CPT1B, CPT1C, CPVL, CRABP1, CRAT, CRIPT, CRIPTO, CRLF3, CROCC, CRYGA, CRYZ, CSDC2, CSGALNACT1, CSGALNACT2, CSRP2, CTNS, CTSC, CTSH, CTU2, CUL9, CWF19L1, CYB561, CYB5R3, CYBC1, CYBRD1, CYP24A1, CYP26C1, CYP2D6, CYP2J2, CYP4A11, CYP4F3, CYP4V2, CZIB, D2HGDH, DAP, DAPK2, DBF4B, DBH, DCAKD, DCHS1, DCST2, DCT, DCTD, DCXR, DDT, DDX11, DDX31, DDX42, DDX55, DDX59, DECR2, DEMA1, DENND1C, DENND6B, DESI1, DFFB, DGCR2, DGKE, DGKQ, DHFR, DHODH, DHRS1, DHRS4, DHRS4L2, DHRS7, DHX34, DIAPH3, DIDO1, DIS3L, DISP2, DLD, DMAC2, DMTN, DNA2, DNAAF10, DNAH1, DNAJC15, DNAJC21, DNAJC30, DNAL1, DNALI1, DNLZ, DNMBP, DNPH1, DPH1, DPM2, DPP7, DPY19L1, DPYSL5, DRAM2, DRC1, DRC2, DRC4, DRC8, DRC9, DRICH1, DSC1, DSCC1, DSN1, DTYMK, DUS2, DUS3L, DUSP8, DYNLT5, DZANK1, EARS2, EBPL, ECE2, ECI2, ECRG4, EEF1AKMT2, EEF1AKMT3, EEFSEC, EFCAB13, EFEMP1, EFHB, EFR3A, EIF2A, EIF2B2, EIF5A, ELAC2, ELP3, EMC1, EME1, ENDOG, ENGASE, ENPP5, ENTPD3, EOGT, EPCAM, EPG5, EPHX2, ERAP1, ERAP2, ERCC3, ERICH1, ERMAP, ERO1B, ERV3-1, ESRP1, ESYT2, ETFDH, EXOC3, EXOC4, EXOSC6, EYA3, F11, F2RL1, F5, F7, FABP1, FADS1, FAHD1, FAHD2A, FAIM, FAM120B, FAM149A, FAM153A, FAM163A, FAM167A, FAM180B, FAM184A, FAM193B, FAM194C, FAM20B, FAM221A, FAM227A, FAM228B, FAM3C, FAM47E, FAM89A, FANK1, FARP2, FAS, FASTKD1, FASTKD4, FBF1, FBLL1, FBXO16, FBXO22, FBXO36, FBXO42, FBXO44, FCRLB, FDXR, FECH, FEZ2, FGFR4, FIBP, FIGNL1, FKBP11, FLACC1, FLCN, FLG, FLT3, FLVCR1, FLYWCH1, FMO2, FN3KRP, FOXD4, FOXD4L1, FOXN2, FOXRED1, FOXRED2, FRA10AC1, FRAT2, FREM1, FREM2, FREM3, FRMPD2, FTCD, FTCDNL1, FTO, FTSJ3, FXYD2, FZD6, GAA, GAL, GALM, GALNT3, GALNT6, GALNTL5, GANAB, GAR1, GARIN1B, GAS2L1, GASK1B, GATB, GATC, GATD3, GBA3, GBP3, GBP7, GBX2, GCDH, GCSAML, GDPD3, GDPGP1, GEMIN7, GEN1, GFM2, GFRA1, GGCT, GGCX, GGH, GLIPR1L2, GLP2R, GLT1D1, GLTP, GMPPB, GNA15, GNAZ, GNB1L, GNB3, GNG10, GNG7, GNMT, GNPDA2, GOLGA6L4, GOLGA6L9, GOLGA7, GOLGA8B, GOLGA8N, GOLGA8O, GOSR1, GP6, GPATCH4, GPC1, GPNMB, GPR108, GPR35, GPR55, GPR83, GPX1, GREB1, GRID2IP, GRK4, GRN, GRPEL2, GRWD1, GSAP, GSDMD, GSDME, GSTA1, GSTM2, GSTM3, GSTM4, GSTM5, GSTO2, GSTP1, GSTT2, GSTT2B, GSTZ1, GTF2A1L, GTF2H1, GTF2H2, GTF2H5, GTF2IRD2, GUCA1A, GUCA1B, GUF1, GXYLT2, H3-3A, HACE1, HAGH, HAPLN3, HAUS1, HAUS4, HBS1L, HDAC10, HDDC2, HDLBP, HEATR3, HELB, HEMK2, HES6, HEXB, HGFAC, HHAT, HIBCH, HIGD1A, HLA-A, HLA-B, HLA-C, HLA-DMA, HLA-DOB, HLA-DQA1, HLA-DQA2, HLA-DQB1, HLA-DQB2, HLA-DRB1, HLA-DRB5, HLTF, HMGCL, HMGCLL1, HNF4A, HNRNPA1L2, HPR, HPS4, HRAS, HRNR, HSD17B11, HSD17B12, HSD17B13, HSD17B6, HSD17B8, HTATIP2, HTR1D, HYAL3, IBSP, ICMT, ICOSLG, IDH3B, IFI27L2, IFIT5, IFITM2, IFT122, IFT27, IFT38, IFT46, IFT52, IFT74, IFT88, IGFBP7, IGFL2, IGHMBP2, IKBIP, IL10RB, IL12RB1, IL17RA, IL17REL, IL18R1, IL32, IL33, IL33R, IL7, ILRUN, IMMT, IMPA1, INO80D, INPP1, INPP5B, INPP5E, INSL3, INTS1, INTS10, IPO8, IQCB1, IQCN, IQGAP1, IRAK1BP1, IRF3, ITGB3BP, ITIH4, ITPA, ITPRIPL1, IVD, JAK1, JAKMIP3, JMJD8, KAT8, KBTBD12, KCNJ14, KCNJ6, KCNN4, KCNT1, KCTD21, KDM7A, KHDC1L, KHNYN, KIAA1671, KIF12, KIF15, KIF17, KIF21B, KIF6, KLB, KLHDC4, KLHL12, KLHL24, KLHL36, KLK10, KLKB1, KLRC1, KLRC2, KLRC3, KLRC4, KNG1, KNOP1, KNSTRN, KPNA1, KRABD2, KRABD5, KRI1, KRR1, KRT80, KRT81, KRT83, KRTAP5-7, KRTAP5-9, KYAT3, L3HYPDH, L3MBTL2, LACC1, LACTB, LAMC2, LAMTOR3, LARS2, LAYN, LCA5L, LCN1, LCN12, LCN15, LCN8, LDAH, LDHAL6A, LDHC, LDLRAP1, LEMD2, LEPROT, LETMD1, LIAT1, LIG1, LIG3, LIMD1, LIN52, LIPT1, LMF1, LNP1, LOC124902694, LOC441239, LONP1, LPCAT2, LPIN1, LRIT2, LRMDA, LRP2BP, LRPAP1, LRPPRC, LRRC2, LRRC23, LRRC27, LRRC37A, LRRC37A2, LRRC56, LRRC61, LRRC74B, LRRCC1, LRRIQ3, LSG1, LSM10, LSM7, LSM8, LSMEM1, LTBR, LURAP1L, LXN, LY6D, LY6G5B, LY6G5C, LY6K, LY75, LYNX1, LYPD5, LYRM2, LYRM4, LYRM9, LYSMD4, MADCAM1, MADD, MAEL, MAN1B1, MAN2A2, MAN2C1, MANBAL, MAP1B, MAP1LC3A, MAP2K2, MAP3K2, MAP3K21, MAPDA, MAPK10, MAPK12, MAPK13, MAPK3, MARCHF2, MARK3, MBLAC1, MCAT, MCFD2, MCM3, MCM4, MCM8, MCOLN2, MCUR1, MDH1B, MED10, MED17, MED24, MED28, MEI1, MESD, METTL15, METTL18, METTL21C, METTL22, METTL27, METTL2B, METTL4, METTL6, MFF, MFN1, MGAM, MGMT, MGRN1, MICA, MICB, MIPEP, MIS12, MISP3, MITD1, MKRN2, MLST8, MMP24OS, MMRN1, MMUT, MORN1, MORN4, MPC2, MPI, MPP2, MPPE1, MRE11, MRI1, MRM2, MRNIP, MROH8, MRPL19, MRPL20, MRPL21, MRPL23, MRPL28, MRPL34, MRPL35, MRPL37, MRPL48, MRPS27, MRPS31, MRPS33, MRS2, MRTO4, MS4A14, MSH4, MT1E, MTAP, MTARC2, MTBP, MTCH2, MTERF4, MTG1, MTG2, MTHFS, MTLN, MTMR6, MTPAP, MTRF1L, MTRR, MTUS1, MUC20, MUC4, MUC5B, MUL1, MXD3, MXRA7, MYADML2, MYBPC2, MYH3, MYL5, MYLK4, MYOM2, MYRFL, MZT2A, NAA80, NAAA, NAGA, NAGPA, NAPG, NAPRT, NARS2, NAT10, NAXD, NAXE, NBPF3, NCKIPSD, NDE1, NDUFA10, NDUFA3, NDUFA6, NDUFAF1, NDUFAF4, NDUFS1, NDUFS2, NDUFS5, NELFB, NELFCD, NEMP1, NFKBIB, NFRKB, NFXL1, NHLH2, NIPSNAP1, NIT2, NKAIN1, NKAIN4, NKD2, NLRC3, NLRP2, NME1, NME2, NME5, NME6, NME9, NMRAL1, NMRK1, NMUR2, NOL10, NOL6, NOMO3, NOS1, NOTCH4, NPC1, NPHP3, NPHP4, NPIPA1, NPIPA5, NPIPB2, NPIPB7, NPIPB9, NPRL3, NPY2R, NQO2, NRG4, NSA2, NSF, NSUN2, NSUN6, NT5C3B, NTAQ1, NTN5, NTPCR, NUBP2, NUDC, NUDCD2, NUDT12, NUDT14, NUDT2, NUDT7, NUP107, NUP42, NUP50, NUP85, NUP93, NUPR2, NUSAP1, NUTM2A, NUTM2B, NUTM2D, NUTM2E, NWD1, OAF, OBP2A, OBSCN, OCEL1, ODAD1, ODAPH, ODF1, ODF2L, OGFOD3, OMA1, OPN4, OR2L13, OR2W3, OR51E2, OR7D2, ORMDL1, OSBPL11, OSGEP, OTUD3, OVGP1, OXGR1, OXTR, P2RX2, P2RX4, P2RX6, P4HTM, PAAF1, PABPC1L, PACRG, PACRGL, PACSIN2, PADI4, PAH, PAQR3, PARVA, PARVB, PASK, PAX8, PAXX, PBLD, PCBP3, PCCB, PCDHA10, PCDHA13, PCDHA9, PCDHB8, PCGF3, PCK2, PCM1, PCMTD2, PCNT, PCNX4, PCYT1A, PDCD5, PDHB, PDIA4, PDLIM2, PDLIM4, PDZRN4, PEAK1, PEBP1, PEBP4, PEPD, PERP, PEX11G, PEX6, PEX7, PFKL, PGAM1, PGBD4, PGGHG, PGM2, PHACTR4, PHLDA3, PHLDB3, PHOSPHO2, PHYHD1, PI16, PIAS2, PIBF1, PIDD1, PIGB, PIGH, PIGN, PIGP, PIGQ, PIGX, PIGZ, PIK3CD, PILRA, PILRB, PISD, PITPNM3, PITRM1, PKD1L1, PKD2, PKD2L1, PKMYT1, PLA2G4B, PLA2G5, PLAC9, PLB1, PLCD4, PLEKHD1, PLEKHH2, PLEKHM1, PLGLB1, PM20D1, PNKP, PNMA8B, PNPLA2, PNPLA5, PNPLA7, POGLUT1, POLA2, POLD2, POLDIP2, POLE, POLI, POLM, POLR1A, POLR1B, POLR1G, POLR2D, POLR2E, POLR2I, POLR2J2, POLR3H, POM121, POMGNT2, POMT1, POMT2, POMZP3, POP5, POU5F1, PPA1, PPA2, PPFIA1, PPIE, PPIL3, PPM1M, PPOX, PPP1CB, PPP2R1B, PPP2R3C, PPP3CC, PPP4R4, PPWD1, PRB2, PRDM15, PRDX1, PRH1, PRIMPOL, PRKCA, PRKCD, PRKD2, PRKG1, PRMT6, PRMT7, PROB1, PROM2, PRPH2, PRPSAP1, PRPSAP2, PRR12, PRR4, PRRX1, PRSS3, PRSS36, PRSS37, PRSS54, PRSS55, PRSS56, PRXL2B, PSCA, PSEN2, PSMB1, PSMC5, PSMD13, PSMD2, PSMF1, PSMG4, PSPH, PSTPIP1, PTGER3, PTGR1, PTGR2, PTH1R, PTPN12, PTPRN2, PVR, PVRIG, PWP2, PWWP3A, PXMP2, PYCR3, PYROXD1, PYROXD2, QPRT, QRSL1, QSER1, QTGAL, RAB17, RAB27A, RAB37, RAB43, RAB6C, RAB6D, RABGAP1, RAC3, RAD50, RAD51C, RAD52, RAD9A, RADIL, RAET1G, RANBP10, RAPGEFL1, RARRES1, RBAK, RBBP8NL, RBIS, RBL2, RBM19, RBM23, RBM6, RBPMS2, RCCD1, RCVRN, REEP6, RESP18, RETSAT, RFLNB, RFT1, RFWD3, RGPD8, RGR, RGS14, RHCE, RHD, RHEBL1, RHOD, RHOV, RHPN2, RIBC2, RIC8A, RIF1, RILP, RINL, RIPK1, RIPK3, RITA1, RMC1, RMDN1, RMI2, RNASEH2B, RNASEH2C, RNASEL, RNF149, RNF212, RNF213, RNF24, RNF39, RNF5, RNF7, RNPS1, ROPN1B, RP9, RPA2, RPA3, RPAP1, RPGRIP1L, RPL12, RPL28, RPL36AL, RPL7L1, RPL9, RPP25L, RPS14, RPS17, RPS18, RPS20, RPS23, RPS24, RPS25, RPS26, RPS27L, RPS28, RPS3, RPS9, RPUSD3, RRH, RRM1, RRP12, RRP15, RRP7A, RSAD1, RSPH1, RSRC1, RSU1, RTL10, RUVBL2, RWDD2B, RWDD3, S100A13, SAAL1, SACK1H, SAMD9L, SAP25, SAR1A, SARDH, SAT2, SAXO2, SCAP, SCART1, SCCPDH, SCFD1, SCGB3A1, SCIMP, SCIN, SCLY, SCN4B, SCN9A, SCO1, SCRG1, SCRN2, SCUBE1, SDHAF4, SDHC, SEC14L6, SEC23B, SEC31B, SEC61G, SELENOF, SEMA4D, SEMA5B, SEPHS1, SEPTIN1, SEPTIN12, SEPTIN2, SERF1A, SERF1B, SERPINF2, SETD4, SETD9, SF3B2, SFTPA2, SFTPD, SFXN3, SFXN4, SGCA, SH2B2, SH3BGRL2, SH3GL2, SHCBP1, SHF, SHISA4, SHLD2, SHPK, SIDT1, SIGIRR, SIGLEC14, SIL1, SIRAL2, SIRPB1, SIRT3, SIRT5, SIRT6, SIVA1, SKIC2, SLAMF8, SLC12A8, SLC13A3, SLC1A6, SLC1A7, SLC22A3, SLC25A16, SLC25A24, SLC25A26, SLC25A27, SLC25A34, SLC25A39, SLC25A41, SLC25A51, SLC26A1, SLC26A8, SLC27A6, SLC2A8, SLC35E2B, SLC38A8, SLC38A9, SLC39A10, SLC39A2, SLC40A1, SLC43A1, SLC44A3, SLC46A2, SLC49A3, SLC4A11, SLC5A4, SLC67A1, SLC68A1, SLC7A9, SLC9A3, SLC9C2, SLC9D1, SLCO4C1, SLFN5, SLN, SMC2, SMIM19, SMIM22, SMIM26, SMIM35, SMIM45, SMIM8, SMN2, SMPD2, SMTNL1, SNAP29, SNAP47, SNF8, SNORC, SNRNP25, SNRNP27, SNRPC, SNRPE, SNX15, SNX16, SNX19, SNX27, SNX31, SNX32, SOHLH2, SORD, SOST, SPAG7, SPARCL1, SPATA20, SPATA3, SPATA33, SPATA7, SPATC1L, SPDYE12, SPEF2, SPG21, SPIDR, SPINK9, SPIRE2, SPMIP1, SPON2, SPSB2, SPTLC1, SRA1, SRP19, SRPK1, SRR, SSH3, ST7L, STAG3, STAP2, STARD10, STARD3NL, STEAP2, STK33, STMN4, STMP1, STOML1, STON1, STPG1, STRA6, STRC, STX4, STYXL1, SULT1A2, SULT1C2, SULT2B1, SULT4A1, SUMF1, SUMF2, SUPT3H, SURF1, SUSD1, SUSD4, SUSD5, SV2C, SVBP, SYCE1L, SYCE3, TACC3, TAF1C, TAMM41, TAP2, TAPBPL, TARS2, TAS2R4, TBC1D2, TBC1D26, TBC1D31, TBC1D8, TBC1D9B, TBL2, TBX6, TC2N, TCEA3, TCF19, TCFL5, TCTN2, TDO2, TDRD5, TDRD6, TDRD9, TEAD2, TEKTIP1, TELO2, TEN1, TESC, TESMIN, TEX29, TFAM, TFB1M, TGM1, THAP5, THBS3, THEM6, THG1L, THNSL2, THOC3, THOC7, THUMPD1, THUMPD3, TIGD6, TIMM10, TIMM13, TIMM22, TIMM23B, TIPIN, TIRAP, TLCD3A, TM7SF3, TMA7, TMBIM4, TMC4, TMED5, TMEM132E, TMEM14A, TMEM163, TMEM167A, TMEM215, TMEM220, TMEM230, TMEM242, TMEM245, TMEM255B, TMEM259, TMEM50A, TMEM74B, TMEM80, TMEM86B, TMEM8B, TMPRSS5, TMX4, TNFRSF10C, TNFRSF18, TNK1, TNN, TNNI3K, TNS2, TOGARAM2, TOMM7, TOP6BL, TOR1B, TOX4, TPGS2, TPM2, TPMT, TPPP, TPSB2, TPSD1, TRAF1, TRAP1, TRAPPC12, TRAPPC4, TREX1, TRIB3, TRIM29, TRIM35, TRIM4, TRIM47, TRIM65, TRIM68, TRIM69, TRIM72, TRIP4, TRIT1, TRMO, TRMT44, TRMT61A, TRMT61B, TRPM1, TRPM2, TRPM3, TRPT1, TRPV2, TRPV6, TSFM, TSGA10, TSLP, TSNAXIP1, TSPAN11, TSPAN15, TSPAN18, TST, TSTD1, TTC12, TTC23, TTC3, TTC32, TTC38, TTF2, TTLL1, TTLL12, TTLL3, TTLL5, TTLL6, TUBA1C, TUBA3D, TUBG2, TUBGCP6, TUFM, TULP3, TUNAR, TUT4, TVP23B, TWSG1, TXN2, TXNRD2, TYW1, TYW3, TYW5, UBE2G2, UBE2T, UBE2U, UBXN6, UCHL3, UCP2, UFSP2, ULK4, UPK1A, UPK3B, UPK3BL1, UQCC6, URB1, UROS, USP36, UST, UTP15, UTP18, UTP25, UTP4, UVSSA, VAPB, VARS2, VCPKMT, VILL, VIPR2, VIT, VN1R1, VPREB3, VPS11, VPS28, VPS35L, VPS4A, VPS53, VPS8, VPS9D1, VRK1, VSIG2, VSIG8, VTA1, VWA5B2, VWDE, WARS2, WASHC1, WASHC2C, WBP2, WBP2NL, WDR11, WDR18, WDR27, WDR41, WDR6, WDR64, WDR88, WDR97, WDSUB1, WFDC3, WFIKKN1, WIPF1, WNT10B, WNT2B, WNT3, XKR9, XRCC1, XRCC2, XRCC5, XRRA1, XTBD1, YBEY, YEATS4, YIPF7, YJU2, YWHAZ, ZBED11, ZBTB46, ZCWPW1, ZDHHC24, ZDHHC6, ZFP1, ZFP69, ZFP90, ZGRF1, ZKSCAN8, ZMIZ2, ZNF101, ZNF107, ZNF124, ZNF138, ZNF17, ZNF175, ZNF180, ZNF181, ZNF195, ZNF200, ZNF208, ZNF257, ZNF266, ZNF268, ZNF286A, ZNF302, ZNF304, ZNF317, ZNF320, ZNF322, ZNF33B, ZNF385C, ZNF391, ZNF404, ZNF417, ZNF418, ZNF419, ZNF425, ZNF462, ZNF467, ZNF468, ZNF470, ZNF493, ZNF496, ZNF500, ZNF501, ZNF502, ZNF506, ZNF514, ZNF517, ZNF519, ZNF528, ZNF534, ZNF549, ZNF554, ZNF559, ZNF568, ZNF577, ZNF584, ZNF586, ZNF589, ZNF607, ZNF611, ZNF626, ZNF649, ZNF660, ZNF667, ZNF669, ZNF680, ZNF681, ZNF682, ZNF697, ZNF709, ZNF717, ZNF718, ZNF721, ZNF738, ZNF749, ZNF77, ZNF778, ZNF786, ZNF787, ZNF814, ZNF83, ZNF880, ZNF98, ZNG1A, ZNG1B, ZNHIT6, ZP3, ZSCAN18, ZSCAN21, ZSCAN23, ZSCAN26, ZSCAN29, ZSCAN31, ZSWIM7, ZWILCH, ZWINT, ZXDC

Column: ALZ-20-243-s001.xlsx-Supplementary_table_2-Unnamed_3
Genes (1898): AARD, ABCA8, ABCC5, ABCC8, ABHD6, ABITRAM, ABL2, ABLIM3, ABO, ACADS, ACAP2, ACCS, ACE, ACER3, ACOT1, ACOT2, ACOT4, ACOT6, ACP3, ACP6, ACSF3, ACTR10, ACTR3C, ACTR8, ADA2, ADAM15, ADAMTS13, ADAMTS14, ADAMTS18, ADAMTS3, ADAT1, ADCK1, ADCK2, ADCY10, ADHFE1, ADI1, ADORA2B, ADPRH, ADPRM, AEBP1, AEN, AFF3, AFG2B, AGA, AGAP4, AGAP6, AGMAT, AGT, AHI1, AHRR, AHSA1, AIFM2, AK5, AK8, AK9, AKAP11, AKAP13, AKAP3, AKAP8, AKIP1, AKR1C1, AKR1C2, AKR7A2, AKTIP, ALDH16A1, ALDH8A1, ALG12, ALG6, ALG8, ALKBH3, ALKBH5, ALLC, ALOX5, ALS2CL, AMACR, AMH, AMPD3, AMT, AMY2B, AMZ1, ANAPC13, ANAPC4, ANKK1, ANKMY1, ANKRD27, ANKRD30B, ANKRD30BL, ANKRD36B, ANKRD65, ANKRD9, ANKS1A, ANO7, ANXA11, ANXA5, ANXA9, AP1M2, AP3D1, AP3S2, APC2, APCDD1, APIP, APOBEC3G, AQP5, AQP7, AREL1, ARF4, ARHGAP25, ARHGAP28, ARHGAP45, ARHGEF19, ARHGEF39, ARID3C, ARL14EP, ARL16, ARL17A, ARL17B, ARL9, ARMC1, ARMC10, ARMC2, ARMH1, ARSA, ARSB, ARV1, AS3MT, ASAH2, ASAH2B, ASAP3, ASB5, ASB8, ASCC3, ASNSD1, ASPDH, ASRGL1, ASTN1, ATAD3B, ATAD3C, ATG10, ATG14, ATIC, ATOSA, ATP10B, ATP1B1, ATP23, ATP5IF1, ATP5MC1, ATP5MC2, ATP5PO, ATP6V0E2, ATP6V1C2, ATP6V1E2, ATP9B, ATRN, AVPI1, B3GALT6, BAALC, BAAT, BAG6, BAIAP3, BAK1, BARD1, BATF3, BBS10, BBS7, BBS9, BCAS4, BCO2, BCR, BEND6, BHLHA15, BHMT, BICDL2, BID, BIN3, BIRC7, BIVM, BKGD, BLOC1S1, BLOC1S2, BLTP3A, BMPER, BMS1, BNIP1, BOLA2, BOLA3, BORCS7, BORCS8, BPHL, BRD2, BSPRY, BTBD1, BTN2A1, BTN3A2, BTNL3, C12orf60, C15orf40, C17orf107, C17orf67, C18orf32, C19orf44, C19orf53, C1GALT1, C1QTNF3, C1QTNF6, C1QTNF9, C1QTNF9B, C1orf159, C1orf50, C20orf203, C2orf80, C3orf70, C4A, C4orf33, C5orf34, C5orf63, C7orf25, C9orf72, CA12, CA5A, CAB39L, CABCOCO1, CACNA1B, CACNG6, CALHM6, CALR, CAMK2B, CAMLG, CANX, CAPG, CAPN11, CAPN2, CAPN8, CAPN9, CAPRIN2, CARD19, CARD8, CARS2, CASD1, CASP7, CASP8, CASQ1, CAST, CAT, CATSPERZ, CBLN3, CBR1, CBR3, CBS, CCDC110, CCDC127, CCDC137, CCDC154, CCDC157, CCDC158, CCDC167, CCDC169, CCDC171, CCDC174, CCDC181, CCDC190, CCDC25, CCDC32, CCDC40, CCDC57, CCDC66, CCDC71, CCDC74A, CCDC77, CCDC78, CCDC8, CCDC82, CCDC88B, CCNB1IP1, CCNO, CCR6, CCT6B, CCZ1, CCZ1B, CD274, CD4, CD46, CD53, CD59, CD6, CD82, CDA, CDC26, CDC7, CDCA3, CDHR1, CDHR3, CDK3, CDKL2, CDON, CDRT4, CDS2, CEACAM19, CENPK, CENPM, CENPP, CENPQ, CENPV, CEP192, CEP89, CERS5, CES1, CFAP119, CFAP263, CFAP410, CFAP43, CFAP61, CFAP74, CFAP97, CGGBP1, CHAD, CHAF1A, CHCHD2, CHCHD5, CHCHD6, CHFR, CHIT1, CHKB, CHLSN, CHMP3, CHPT1, CHRM5, CHRNA4, CHRNA5, CHRNB1, CHRNE, CHST1, CHURC1, CIAO3, CIB1, CIB2, CKAP2, CKS2, CLBA1, CLCNKA, CLDN15, CLDN9, CLEC18A, CLEC1A, CLEC4M, CLIC6, CLPP, CLPSL2, CLTCL1, CLUL1, CLXN, CLYBL, CNDP2, CNGA1, CNKSR1, CNOT6L, CNOT7, CNTLN, COA1, COA5, COA6, COA7, COA8, COL11A2, COL16A1, COL28A1, COL6A1, COLEC11, COMMD2, COPA, COQ5, COQ9, CORO7, COX11, COX16, COX7A1, COX7A2L, CPAP, CPNE1, CPSF1, CPSF2, CPSF4, CPSF7, CPT1B, CPT1C, CPVL, CRABP1, CRAT, CRIPT, CRIPTO, CRLF3, CROCC, CRYGA, CRYZ, CSDC2, CSGALNACT1, CSGALNACT2, CSRP2, CTNS, CTSC, CTSH, CTU2, CUL9, CWF19L1, CYB561, CYB5R3, CYBC1, CYBRD1, CYP24A1, CYP26C1, CYP2D6, CYP2D7, CYP2J2, CYP4A11, CYP4F3, CYP4V2, CZIB, D2HGDH, DAP, DAPK2, DBF4B, DBH, DCAKD, DCHS1, DCST2, DCT, DCTD, DCXR, DDT, DDX11, DDX31, DDX42, DDX55, DDX59, DECR2, DEMA1, DENND1C, DENND6B, DESI1, DFFB, DGCR2, DGKE, DGKQ, DHFR, DHODH, DHRS1, DHRS4, DHRS4L2, DHRS7, DHX34, DIAPH3, DIDO1, DIS3L, DISP2, DLD, DMAC2, DMTN, DNA2, DNAAF10, DNAH1, DNAJC15, DNAJC21, DNAJC30, DNAL1, DNALI1, DNLZ, DNMBP, DNPH1, DPH1, DPM2, DPP7, DPY19L1, DPYSL5, DRAM2, DRC1, DRC2, DRC4, DRC8, DRC9, DRICH1, DSC1, DSCC1, DSN1, DTYMK, DUS2, DUS3L, DUSP8, DYNLT5, DZANK1, EARS2, EBPL, ECE2, ECI2, ECRG4, EEF1AKMT2, EEF1AKMT3, EEFSEC, EFCAB13, EFEMP1, EFHB, EFR3A, EIF2A, EIF2B2, EIF5A, ELAC2, ELP3, EMC1, EME1, ENDOG, ENGASE, ENPP5, ENTPD3, EOGT, EPCAM, EPG5, EPHX2, ERAP1, ERAP2, ERCC3, ERICH1, ERMAP, ERO1B, ERV3-1, ESRP1, ESYT2, ETFDH, EXOC3, EXOC4, EXOSC6, EYA3, F11, F2RL1, F5, F7, FABP1, FADS1, FAHD1, FAHD2A, FAIM, FAM120B, FAM149A, FAM153A, FAM163A, FAM167A, FAM180B, FAM184A, FAM193B, FAM194C, FAM20B, FAM221A, FAM227A, FAM228B, FAM3C, FAM47E, FAM89A, FANK1, FARP2, FAS, FASTKD1, FASTKD4, FBF1, FBLL1, FBXO16, FBXO22, FBXO36, FBXO42, FBXO44, FCRLB, FDXR, FECH, FEZ2, FGFR4, FIBP, FIGNL1, FKBP11, FLACC1, FLCN, FLG, FLT3, FLVCR1, FLYWCH1, FMO2, FN3KRP, FOXD4, FOXD4L1, FOXN2, FOXRED1, FOXRED2, FRA10AC1, FRAT2, FREM1, FREM2, FREM3, FRMPD2, FTCD, FTCDNL1, FTO, FTSJ3, FXYD2, FZD6, GAA, GAL, GALM, GALNT3, GALNT6, GALNTL5, GANAB, GAR1, GARIN1B, GAS2L1, GASK1B, GATB, GATC, GATD3, GBA3, GBP3, GBP7, GBX2, GCDH, GCSAML, GDPD3, GDPGP1, GEMIN7, GEN1, GFM2, GFRA1, GGCT, GGCX, GGH, GLIPR1L2, GLP2R, GLT1D1, GLTP, GMPPB, GNA15, GNAZ, GNB1L, GNB3, GNG10, GNG7, GNMT, GNPDA2, GOLGA6L4, GOLGA6L9, GOLGA7, GOLGA8B, GOLGA8N, GOLGA8O, GOSR1, GP6, GPATCH4, GPC1, GPNMB, GPR108, GPR35, GPR55, GPR83, GPX1, GREB1, GRID2IP, GRK4, GRN, GRPEL2, GRWD1, GSAP, GSDMD, GSDME, GSTA1, GSTM2, GSTM3, GSTM4, GSTM5, GSTO2, GSTP1, GSTT2, GSTT2B, GSTZ1, GTF2A1L, GTF2H1, GTF2H2, GTF2H5, GTF2IRD2, GUCA1A, GUCA1B, GUF1, GXYLT2, H3-3A, HACE1, HAGH, HAPLN3, HAUS1, HAUS4, HBS1L, HDAC10, HDDC2, HDLBP, HEATR3, HELB, HEMK2, HES6, HEXB, HFE, HGFAC, HHAT, HIBCH, HIGD1A, HLA-A, HLA-B, HLA-C, HLA-DMA, HLA-DOB, HLA-DQA1, HLA-DQA2, HLA-DQB1, HLA-DQB2, HLA-DRB1, HLA-DRB5, HLTF, HMGCL, HMGCLL1, HNF4A, HNRNPA1L2, HPR, HPS4, HRAS, HRNR, HSD17B11, HSD17B12, HSD17B13, HSD17B6, HSD17B8, HTATIP2, HTR1D, HYAL3, IBSP, ICMT, ICOSLG, IDH3B, IFI27L2, IFIT5, IFITM2, IFT122, IFT27, IFT38, IFT46, IFT52, IFT74, IFT88, IGFBP7, IGFL2, IGHMBP2, IKBIP, IL10RB, IL12RB1, IL17RA, IL17REL, IL18R1, IL32, IL33, IL33R, IL7, ILRUN, IMMT, IMPA1, INO80D, INPP1, INPP5B, INPP5E, INSL3, INTS1, INTS10, IPO8, IQCB1, IQCN, IQGAP1, IRAK1BP1, IRF3, ITGB3BP, ITIH4, ITPA, ITPRIPL1, IVD, JAK1, JAKMIP3, JMJD8, KAT8, KBTBD12, KCNJ14, KCNJ6, KCNN4, KCNT1, KCTD21, KDM7A, KHDC1L, KHNYN, KIAA1671, KIF12, KIF15, KIF17, KIF21B, KIF6, KLB, KLHDC4, KLHL12, KLHL24, KLHL36, KLK10, KLKB1, KLRC1, KLRC2, KLRC3, KLRC4, KNG1, KNOP1, KNSTRN, KPNA1, KRABD2, KRABD5, KRI1, KRR1, KRT80, KRT81, KRT83, KRTAP5-7, KRTAP5-9, KYAT3, L3HYPDH, L3MBTL2, LACC1, LACTB, LAMC2, LAMTOR3, LARS2, LAYN, LCA5L, LCN1, LCN12, LCN15, LCN8, LDAH, LDHAL6A, LDHC, LDLRAP1, LEMD2, LEPROT, LETMD1, LIAT1, LIG1, LIG3, LIMD1, LIN52, LIPT1, LMF1, LNP1, LOC107984876, LONP1, LPCAT2, LPIN1, LRIT2, LRMDA, LRP2BP, LRPAP1, LRPPRC, LRRC2, LRRC23, LRRC27, LRRC37A, LRRC37A2, LRRC56, LRRC61, LRRCC1, LRRIQ3, LSG1, LSM10, LSM7, LSMEM1, LTBR, LURAP1L, LXN, LY6D, LY6G5B, LY6G5C, LY6K, LY75, LYNX1, LYPD5, LYRM2, LYRM4, LYRM9, LYSMD4, MADCAM1, MADD, MAEL, MAN1B1, MAN2A2, MAN2C1, MANBAL, MAP1B, MAP1LC3A, MAP2K2, MAP3K2, MAP3K21, MAPDA, MAPK10, MAPK12, MAPK13, MAPK3, MARK3, MBLAC1, MCAT, MCFD2, MCM3, MCM4, MCM8, MCOLN2, MCUR1, MDH1B, MED10, MED17, MED24, MED28, MEI1, MESD, METTL15, METTL18, METTL21C, METTL22, METTL27, METTL2B, METTL4, METTL6, MFF, MFN1, MGAM, MGMT, MGRN1, MICA, MICB, MIPEP, MIS12, MITD1, MKRN2, MLST8, MMP23B, MMP24OS, MMRN1, MMUT, MORN1, MORN4, MPC2, MPI, MPP2, MPPE1, MRE11, MRI1, MRM2, MRNIP, MROH8, MRPL19, MRPL20, MRPL21, MRPL23, MRPL28, MRPL34, MRPL35, MRPL37, MRPL48, MRPS27, MRPS31, MRPS33, MRS2, MRTO4, MS4A14, MSH4, MT1E, MTAP, MTBP, MTCH2, MTERF4, MTG1, MTG2, MTHFS, MTLN, MTMR6, MTPAP, MTRF1L, MTRR, MTUS1, MUC20, MUC4, MUC5B, MUL1, MXD3, MXRA7, MYADML2, MYBPC2, MYH3, MYL5, MYLK4, MYO18A, MYOM2, MYRFL, MZT2A, NAA38, NAAA, NAGA, NAGPA, NAPG, NAPRT, NARS2, NAT10, NAXD, NAXE, NBL1, NBPF3, NCKIPSD, NDE1, NDUFA10, NDUFA3, NDUFA6, NDUFAF1, NDUFAF4, NDUFS1, NDUFS2, NDUFS5, NELFB, NELFCD, NEMP1, NFKBIB, NFRKB, NFXL1, NHLH2, NIPSNAP1, NIT2, NKAIN1, NKAIN4, NKD2, NLRC3, NLRP2, NME1, NME1-NME2, NME5, NME6, NME9, NMRAL1, NMRK1, NMUR2, NOL10, NOL6, NOMO3, NOS1, NOTCH4, NPC1, NPEPL1, NPHP3, NPHP4, NPIPA1, NPIPA5, NPIPB7, NPIPB9, NPRL3, NPY2R, NQO2, NRG4, NSA2, NSF, NSUN2, NSUN6, NT5C3B, NTAQ1, NTN5, NTPCR, NUBP2, NUDC, NUDCD2, NUDT12, NUDT14, NUDT2, NUDT7, NUP107, NUP42, NUP50, NUP85, NUP93, NUPR2, NUSAP1, NUTM2A, NUTM2B, NUTM2D, NUTM2E, NWD1, OAF, OBP2A, OBSCN, OCEL1, ODAD1, ODAPH, ODF1, ODF2L, OGFOD3, OMA1, OPN4, OR2L13, OR2W3, OR51E2, OR7D2, ORMDL1, OSBPL11, OSGEP, OTUD3, OVGP1, OXGR1, OXTR, P2RX2, P2RX4, P2RX6, P4HTM, PAAF1, PABPC1L, PACRG, PACRGL, PACSIN2, PADI4, PAH, PAQR3, PARVA, PARVB, PASK, PAX8, PAXX, PBLD, PCBP3, PCCB, PCDHA10, PCDHA13, PCDHA9, PCDHB8, PCGF3, PCK2, PCM1, PCMTD2, PCNT, PCNX4, PCYT1A, PDCD5, PDHB, PDIA4, PDLIM2, PDLIM4, PDPK1, PDZRN4, PEAK1, PEBP1, PEBP4, PEPD, PERP, PEX11G, PEX6, PEX7, PFKL, PGAM1, PGBD4, PGGHG, PGM2, PHACTR4, PHLDA3, PHLDB3, PHOSPHO2, PHYHD1, PI16, PIAS2, PIBF1, PIDD1, PIGB, PIGH, PIGN, PIGP, PIGQ, PIGX, PIGZ, PIK3CD, PILRA, PILRB, PISD, PITPNM3, PITRM1, PKD1L1, PKD2, PKD2L1, PKMYT1, PLA2G4B, PLA2G5, PLAC9, PLB1, PLCD4, PLEKHD1, PLEKHH2, PLEKHM1, PLGLB1, PM20D1, PMS2, PNKP, PNMA8B, PNPLA2, PNPLA5, PNPLA7, POGLUT1, POLA2, POLD2, POLDIP2, POLE, POLI, POLM, POLR1A, POLR1B, POLR1G, POLR2D, POLR2E, POLR2I, POLR2J2, POLR3H, POM121, POMGNT2, POMT1, POMT2, POMZP3, POP5, POU5F1, PPA1, PPA2, PPFIA1, PPIE, PPIL3, PPM1M, PPOX, PPP1CB, PPP2R1B, PPP2R3C, PPP3CC, PPP4R4, PPWD1, PRB2, PRDM15, PRDX1, PRH1, PRIMPOL, PRKCA, PRKCD, PRKD2, PRKG1, PRMT6, PRMT7, PROB1, PROM2, PRPH2, PRPSAP1, PRPSAP2, PRR12, PRR4, PRRX1, PRSS3, PRSS36, PRSS37, PRSS54, PRSS55, PRSS56, PRXL2B, PSCA, PSEN2, PSMB1, PSMC5, PSMD13, PSMD2, PSMF1, PSMG4, PSPH, PSTPIP1, PTGER3, PTGR1, PTGR2, PTH1R, PTPN12, PTPRN2, PVR, PVRIG, PWP2, PXMP2, PYCR3, PYROXD1, PYROXD2, QPRT, QRSL1, QSER1, QTGAL, RAB17, RAB27A, RAB37, RAB43, RAB6C, RABGAP1, RAC3, RAD50, RAD51C, RAD52, RAD9A, RADIL, RAET1G, RANBP10, RAPGEFL1, RARRES1, RBAK, RBBP8NL, RBIS, RBL2, RBM19, RBM23, RBM6, RBPMS2, RCCD1, RCVRN, REEP6, RESP18, RETSAT, RFLNB, RFT1, RFWD3, RGPD8, RGR, RGS14, RHCE, RHD, RHEBL1, RHOD, RHOV, RHPN2, RIBC2, RIC8A, RIF1, RILP, RINL, RIPK1, RIPK3, RITA1, RMC1, RMDN1, RMI2, RNASEH2B, RNASEH2C, RNASEL, RNF149, RNF212, RNF213, RNF24, RNF39, RNF5, RNF7, RNPS1, ROPN1B, RP9, RPA2, RPA3, RPAP1, RPGRIP1L, RPL12, RPL28, RPL36AL, RPL7L1, RPL9, RPP25L, RPS14, RPS17, RPS18, RPS20, RPS23, RPS24, RPS25, RPS26, RPS27L, RPS28, RPS3, RPS9, RPUSD3, RRH, RRM1, RRP12, RRP15, RRP7A, RSAD1, RSPH1, RSRC1, RSU1, RTL10, RUVBL2, RWDD2B, RWDD3, S100A13, SAAL1, SACK1H, SAMD9L, SAP25, SAR1A, SARDH, SAT2, SAXO2, SCAP, SCCPDH, SCFD1, SCGB3A1, SCIMP, SCIN, SCLY, SCN4B, SCN9A, SCO1, SCRG1, SCRN2, SCUBE1, SDHAF4, SDHC, SEC14L6, SEC23B, SEC31B, SEC61G, SEMA4D, SEMA5B, SEPHS1, SERF1A, SERF1B, SERPINF2, SETD4, SETD9, SF3B2, SFTPA2, SFTPD, SFXN3, SFXN4, SGCA, SH2B2, SH3BGRL2, SH3GL2, SHCBP1, SHF, SHISA4, SHLD2, SHPK, SIDT1, SIGIRR, SIGLEC14, SIL1, SIRAL2, SIRPB1, SIRT3, SIRT5, SIRT6, SIVA1, SKIC2, SLAMF8, SLC12A8, SLC13A3, SLC1A6, SLC1A7, SLC22A3, SLC25A16, SLC25A24, SLC25A26, SLC25A27, SLC25A34, SLC25A39, SLC25A41, SLC25A51, SLC26A1, SLC26A8, SLC27A6, SLC2A8, SLC35E2B, SLC38A8, SLC38A9, SLC39A10, SLC39A2, SLC40A1, SLC43A1, SLC44A3, SLC46A2, SLC49A3, SLC4A11, SLC5A4, SLC67A1, SLC68A1, SLC7A9, SLC9A3, SLC9C2, SLC9D1, SLCO4C1, SLFN5, SLN, SMC2, SMIM19, SMIM22, SMIM26, SMIM35, SMIM45, SMIM8, SMN2, SMPD2, SMTNL1, SNAP29, SNAP47, SNF8, SNORC, SNRNP25, SNRNP27, SNRPC, SNRPE, SNX15, SNX16, SNX19, SNX27, SNX31, SNX32, SOHLH2, SORD, SOST, SPAG7, SPARCL1, SPATA20, SPATA3, SPATA33, SPATA7, SPATC1L, SPEF2, SPG21, SPIDR, SPINK9, SPIRE2, SPON2, SPSB2, SPTLC1, SRA1, SRP19, SRPK1, SRR, SSH3, ST7L, STAG3, STAP2, STARD10, STARD3NL, STEAP2, STK33, STMN4, STMP1, STOML1, STON1, STPG1, STRA6, STRC, STX4, STYXL1, SULT1A2, SULT1C2, SULT2B1, SULT4A1, SUMF1, SUMF2, SUPT3H, SURF1, SUSD1, SUSD4, SUSD5, SV2C, SVBP, SYCE1L, SYCE3, TACC3, TAF1C, TAMM41, TAP2, TAPBPL, TARS2, TAS2R14, TAS2R4, TBC1D2, TBC1D26, TBC1D31, TBC1D7, TBC1D8, TBC1D9B, TBL2, TBX6, TC2N, TCEA3, TCF19, TCFL5, TCTN2, TDO2, TDRD5, TDRD6, TDRD9, TEAD2, TEKTIP1, TELO2, TEN1, TESC, TESMIN, TEX29, TFAM, TFB1M, TGM1, THAP5, THBS3, THEM6, THG1L, THNSL2, THOC3, THOC7, THUMPD1, THUMPD3, TIGD6, TIMM10, TIMM13, TIMM22, TIMM23B, TIPIN, TIRAP, TLCD3A, TM7SF3, TMA7, TMBIM4, TMC4, TMED5, TMEM132E, TMEM14A, TMEM163, TMEM167A, TMEM215, TMEM220, TMEM230, TMEM242, TMEM245, TMEM255B, TMEM259, TMEM50A, TMEM74B, TMEM80, TMEM86B, TMEM8B, TMPRSS5, TMX4, TNFRSF10C, TNFRSF18, TNK1, TNN, TNNI3K, TNS2, TOGARAM2, TOMM7, TOP6BL, TOR1B, TOX4, TPGS2, TPM2, TPMT, TPPP, TPSB2, TPSD1, TRAF1, TRAP1, TRAPPC12, TRAPPC4, TREX1, TRIB3, TRIM29, TRIM35, TRIM4, TRIM47, TRIM65, TRIM68, TRIM69, TRIM72, TRIP4, TRIT1, TRMO, TRMT44, TRMT61A, TRMT61B, TRPM1, TRPM2, TRPM3, TRPT1, TRPV2, TRPV6, TSFM, TSGA10, TSLP, TSNAXIP1, TSPAN11, TSPAN15, TSPAN18, TST, TSTD1, TTC12, TTC23, TTC3, TTC32, TTC38, TTF2, TTLL1, TTLL12, TTLL3, TTLL5, TTLL6, TUBA1C, TUBA3D, TUBG2, TUBGCP6, TUFM, TULP3, TUNAR, TUT4, TVP23B, TWSG1, TXN2, TXNRD2, TYW1, TYW3, TYW5, UBE2G2, UBE2T, UBE2U, UBXN6, UCHL3, UCP2, UFSP2, ULK4, UPK1A, UPK3B, UPK3BL1, UQCC6, URB1, UROS, USP36, UST, UTP15, UTP18, UTP25, UTP4, UVSSA, VAPB, VARS2, VCPKMT, VILL, VIPR2, VIT, VN1R1, VPREB3, VPS11, VPS28, VPS35L, VPS4A, VPS53, VPS8, VPS9D1, VRK1, VSIG2, VSIG8, VTA1, VWA5B2, VWDE, WARS2, WASHC2C, WBP2, WBP2NL, WDR11, WDR18, WDR27, WDR41, WDR6, WDR64, WDR88, WDR97, WDSUB1, WFDC3, WFIKKN1, WIPF1, WNT10B, WNT2B, WNT3, XKR9, XRCC1, XRCC2, XRCC5, XRRA1, XTBD1, YBEY, YEATS4, YIPF7, YJU2, YWHAZ, ZBED11, ZBTB46, ZCWPW1, ZDHHC24, ZDHHC6, ZFP1, ZFP69, ZFP90, ZGRF1, ZKSCAN8, ZMIZ2, ZNF101, ZNF107, ZNF117, ZNF124, ZNF138, ZNF17, ZNF175, ZNF180, ZNF181, ZNF195, ZNF200, ZNF208, ZNF257, ZNF266, ZNF268, ZNF286A, ZNF302, ZNF304, ZNF317, ZNF320, ZNF322, ZNF33B, ZNF385C, ZNF391, ZNF404, ZNF417, ZNF418, ZNF419, ZNF425, ZNF462, ZNF467, ZNF468, ZNF470, ZNF493, ZNF496, ZNF500, ZNF501, ZNF502, ZNF506, ZNF514, ZNF517, ZNF519, ZNF528, ZNF534, ZNF549, ZNF554, ZNF559, ZNF568, ZNF577, ZNF584, ZNF586, ZNF589, ZNF607, ZNF611, ZNF626, ZNF649, ZNF660, ZNF667, ZNF669, ZNF680, ZNF681, ZNF682, ZNF697, ZNF709, ZNF717, ZNF718, ZNF721, ZNF738, ZNF749, ZNF77, ZNF778, ZNF786, ZNF787, ZNF814, ZNF83, ZNF880, ZNF98, ZNG1A, ZNG1B, ZNHIT6, ZP3, ZSCAN18, ZSCAN21, ZSCAN23, ZSCAN29, ZSCAN31, ZSWIM7, ZWILCH, ZWINT, ZXDC

Column: ALZ-20-243-s004.docx-0-Target_genes; ALZ-20-243-s010.docx-0-Target_genes; ALZ-20-243-s007.docx-0-Target_genes
Genes (9): CEACAM19, FIBP, GEMIN7, HLA-DQB1, KAT8, PRSS36, PVR, SNX32, STAG3
